Paper: PMC4114519
Gene lists read by software from the paper's tables and supplementary files (Rummagene). Names were converted to human gene symbols, whatever the organism studied; row order is not kept.

Column: 13365_2014_235_MOESM2_ESM.doc-0-2
Caption: were performed in White, Black, and Hispanic patients and separately for grade ≥1, grade ≥**2**  (DOC 289 kb)
Genes (7): CALD1, CXCL12, GPC6, IL2RA, MAP2K6, PTPRB, WDHD1
